Gene lists read by software from the paper's tables and supplementary files (Rummagene). Names were converted to human gene symbols, whatever the organism studied; row order is not kept.

Genes (40): AAGAB, CACNB1, CASC3, CDHR3, EFEMP1, ELFN2, ERBB2, FBXL20, GRB7, GSDMA, GSDMB, HSD17B12, IKZF3, IL13, IL18R1, IL18RAP, IL1R1, IL2RB, IL33, IL36R, LRRC3C, MED24, MSL1, ORMDL3, PGAP3, PNMT, PPP1R1B, PRDM11, PSMD3, RAD50, SLC67A2, SLC9A2, SLC9A4, SMAD3, STARD3, SYT13, TCAP, TMPRSS6, WWOX, ZPBP2
Column: aair-12-806-s002.xls-aair-12-806-s002-Unnamed_1
Caption: A total of 385 eQTLs reached genome-wide multiple testing correction (FDR, q ≤ 0.05; **Supplementary Table S2**)  Supplementary Table S2eQTLs surviving genome-wide multiple testing correction

Paper: PMC7347000
